Paper: PMC8096978
Source: Rummagene, which extracts columns of genes from supplementary tables. Genes are given as human symbols even where the study used another organism, and not in the table's order.

Column: Table_1.doc-4-Supplementary_Table_4_14
Caption: and March 2019 were selected. The clinical details of the patients are shown in **Supplementary Table 1**  Click here for additional data file
Genes (83): ABCA3 ABCA4 ADCK1 ADD3 ADGRG4 ASCL5 ASXL1 BCL11B BEST2 CHD1 CLTC CNOT1 CNOT2 COL6A5 CTNNB1 CTSO DLGAP3 EFCAB6 EHMT1 ELOA FAM135A FAM227B FCGR3B FGFBP1 FNBP4 FOXC1 GADD45B GAL3ST2 GOLIM4 GPATCH8 INSC ITPR2 KCNA4 KDM6A KIF26A KMT2D LRRC36 MAPK1 MED12L MED14 MT-ND4 MT-ND4L MUC16 MUC5B MYO18A NAV2 NKX2-4 OR10A6 OR7C1 OR7D4 PAGE5 PCGF5 PDE6C PIP5K1C PIWIL2 PLCH2 PMFBP1 PPP1R8 PRKCD RASAL3 RPS4X SCRT1 SIM1 SOHLH1 SP6 SRGAP3 SYNE2 TAAR6 TCF20 TCTN2 TLN1 TPTE TRIM5 TSHZ3 TTC34 TTN U2SURP UCN VCL WDFY3 WNK1 YY1 ZFC3H1

Column: Table_2.xls-CHINA_PMID24912477-Unnamed_15
Caption: data have been included. The average sequencing depth of the target region was approximately 16**7**  Click here for additional data file
Genes (32): AADACL3 ABCD1 ADAM23 ANKLE2 BICRA C1orf94 C8orf34 CACNA1G CD163L1 COPS2 CTNNB1 DDR1 EAF1 FGGY KLHL22 MT-ND4 NIPBL NYAP2 OR2A25 OR4K5 RNF123 RNF169 RPGRIP1 SLC1A7 SMCO2 SPOP STX19 TMC5 TNKS TPR VCAM1 ZNF83

Column: Table_2.xls-USA_PMID27775819-Unnamed_15
Caption: data have been included. The average sequencing depth of the target region was approximately 16**7**  Click here for additional data file
Genes (186): ABCA1 ABCB11 ABCC1 ACAN ACE2 ACVR2A ADGRL1 AGBL1 AHNAK2 AK8 ALDH1A2 AP5Z1 ARHGAP27 ARHGAP28 ARID1A ASTN1 ASXL1 ATP13A4 BCAS1 BFAR BRD1 BTD C19orf38 C2CD5 CATSPERG CCDC14 CCNI CDC25C CDK5RAP3 CFAP58 CHRM3 COL24A1 COL7A1 CRACD CRB1 CRB2 CSMD2 CSMD3 CTHRC1 CTNNB1 CUTC CYLC2 CYP4V2 DAD1 DCAF8L2 DCLK1 DDAH2 DDX39A DDX3X DLGAP3 DMD DNAH6 DNAH9 DPM2 DPP3 EPG5 EPHA3 EPN1 ETV4 FETUB FFAR2 FGF14 FLG FOCAD FRAS1 FXR1 GBE1 GEMIN8 GFPT2 GLI2 GOLGA2 HIPK4 HSPG2 HTR2C IFNL1 IL12RB1 INSYN2B IQSEC3 IQUB ITGB3 ITPR2 KCND2 KCNH2 KCNH7 KIF18A KIF5B KLF11 KMT2D KRTAP9-1 KSR1 LBP LCLAT1 LCP1 LGALS13 LGR6 LHFPL2 LHX3 LRRC43 LTBP4 LVRN MAP10 MEP1A MNS1 MT-CO1 MT-CYB MT-ND2 MT-ND4L MT-ND5 MTMR9 MUC4 MYH13 MYOT NFE2L2 NISCH NLRP6 NLRX1 NUMBL OBSCN OMD OPRK1 PADI1 PARN PCDHB11 PDE3B PDE4A PDE4B PDS5B PEG10 PHF23 PKNOX2 PLA2G4E PLD4 PRSS54 RAP1GDS1 RAPH1 RASAL2 RASGRF1 RASSF2 RBM14 RBPJ RHOJ RIMS2 RMDN2 RSPH14 RSPH6A S100G SAMD7 SAMD9L SGO2 SI SLC40A1 SLC6A20 SLC71A1 SLC8B1 SORCS2 SPEM2 SPRYD3 SRI ST8SIA2 STAT5A TAC1 TCN1 TDRD9 TECPR1 TELO2 TFE3 THSD7A TINAGL1 TLCD3B TMEM41B TRIM37 TSPAN16 TTLL9 TTN TXNDC15 TXNDC16 ULK2 WDR87 XAB2 XPNPEP1 XYLT1 ZC3H11A ZEB2 ZNF423 ZNF615 ZNF804B

Column: Table_2.xls-GERMANY_PMID25135868-Unnamed_1
Caption: data have been included. The average sequencing depth of the target region was approximately 16**7**  Click here for additional data file
Genes (30): APC ASXL2 ATG9B B3GALT1 BCORL1 C2CD4C CIRSR CTNNB1 H3C3 HDAC4 ITGAV KDM5C KMT2C LRRIQ1 MARCHF11 MBNL1 MFN1 MYCBP2 MYOM1 NFE2L2 P2RY2 P3H2 PFKFB2 RAB29 SBK3 SEMA3A SLC39A12 TLK1 TRAM1L1 ZFP36L1

Column: Table_2.xls-BRAZIL_PMID32432034-Unnamed_1
Caption: data have been included. The average sequencing depth of the target region was approximately 16**7**  Click here for additional data file
Genes (88): A2ML1 ACACA ACTR1A AGPS AHRR AMBN AP3B2 ARVCF ATP2A2 BCL3 CACNA1A CBL CD34 CD69 CDC42BPB CDH5 CELA1 CELSR1 CEP164 CEP290 CFTR CTNNB1 CTRB1 CTTNBP2 CX3CL1 DARS2 DBF4B DEPDC5 DNAH11 EGFR EP300 ERBB4 EYA4 FABP1 FAM120A FANCB FCER1G FLCN FRMPD1 FRMPD4 GAS6 GIGYF2 GMPS GNAO1 HMCN1 IRAG1 IRX2 ITSN2 JPH2 KIAA0319L KRT14 LMBRD1 LNX2 MAP2 MELTF MFSD2A MXRA5 MYF5 MYH7 NAA30 NAV2 NID1 NOL6 OR11H6 PDE10A PIK3C3 PIK3R1 PKHD1 PLXNC1 PRMT7 PTPRO RTL9 SCN5A SDK1 SLC44A1 SLC4A8 SPTB TALDO1 TANC2 TCF25 TECTA TERT TGFBR2 THSD7A TSC2 UNC80 VPS13B XDH

Column: Table_4.doc-0-Genes
Caption: (11%), but no somatic mutations were found in the Asian or Hispanic populations. See **Supplementary Table 9**  Click here for additional data file
Genes (12): ACVR2A CBL CTNNB1 EGFR EP300 ERBB4 KMT2D MAPK1 NFE2L2 PIK3R1 TGFBR2 TSC2

Column: Table_4.doc-3-Genes
Caption: (11%), but no somatic mutations were found in the Asian or Hispanic populations. See **Supplementary Table 9**  Click here for additional data file
Genes (7): ASXL1 CTNNB1 DLGAP3 ITPR2 KMT2D NAV2 TTN

Column: Table_3.xls-Sheet2-Unnamed_2
Caption: their noncancerous liver tissues. All 16 cases had CNAs. The detailed description is in **Supplementary Table 8**  Click here for additional data file
Genes (64): ABRAXAS2 ANK2 ANKIB1 ARAP1 CHORDC1 COQ10B EPCAM EPHA8 EVC2 FAM47C FBN3 FGD3 FOS FOXN2 GGT1 GMFB GPAM GPSM1 HERC2 HPRT1 IL1RAPL2 KANK1 LGALS3BP LRP5 LZTS2 MAD2L1BP MERTK MIOX MUC19 MYBBP1A NBPF15 NOTCH3 NPBWR2 OBSCN OLFM4 OSGIN2 PAPLN PAPOLA PCYOX1L PLXNA1 POTEF QKI RLF RREB1 SBF1 SHROOM2 SLC22A12 SLC33A1 SLC7A13 SPRED1 SPTBN5 TBX22 TMEM65 TNS1 TRIB3 TSKU TXNL4A VPS18 VWA2 WWP1 XIRP2 ZFYVE1 ZNF407 ZNF449

Column: Table_3.xls-Sheet2-Unnamed_4
Caption: their noncancerous liver tissues. All 16 cases had CNAs. The detailed description is in **Supplementary Table 8**  Click here for additional data file
Genes (112): ABRAXAS2 ANK2 ANKIB1 ANKRD34A APC2 ARAP1 B3GAT2 CHORDC1 COQ10B COX7C CRLF1 CYP21A2 DOP1A DUS3L EHBP1L1 EPCAM EPHA8 EVC2 FAM47C FBN3 FBXO22 FGD3 FOS FOXN2 GGT1 GMFB GPAM GPSM1 HCN3 HEATR1 HERC2 HPRT1 HR HTR5A IL1RAPL2 KANK1 LAMB3 LCAT LCE1F LGALS3BP LGALS8 LMBR1 LRP5 LYRM2 LYSMD1 LZTR1 LZTS2 MAD2L1BP MERTK MIOX MROH1 MRPS26 MUC19 MYBBP1A MYO9B NBPF15 NOTCH3 NPBWR2 OBSCN OGFRL1 OLFM4 OSGIN2 OTP PAPLN PAPOLA PCSK7 PCYOX1L PHLPP1 PLCB3 PLK1 PLXNA1 POTEF PTGDS QKI RBMXL3 RLF RREB1 RWDD2A SBF1 SCNN1A SCRT2 SHROOM2 SKP2 SLC22A12 SLC33A1 SLC35F6 SLC7A13 SOWAHA SPRED1 SPTBN5 ST6GALNAC4 TBX22 TMEM64 TMEM65 TNS1 TRAM1 TRIB3 TRIM58 TRMT61B TSKU TXNL4A USE1 USHBP1 VPS18 VTI1B VWA2 WWP1 XIRP2 ZBED2 ZFYVE1 ZNF407 ZNF449

Column: Table_3.xls-Sheet2-Unnamed_5
Caption: their noncancerous liver tissues. All 16 cases had CNAs. The detailed description is in **Supplementary Table 8**  Click here for additional data file
Genes (112): ABRAXAS2 ANK2 ANKIB1 ANKRD34A ARAP1 B3GAT2 BABAM1 BCL2 C19orf25 CD96 CHORDC1 COQ10B COX7C CRLF1 DOP1A DUS3L EHBP1L1 EPCAM EPHA8 ERN2 EVC2 FAM47C FBN3 FGD3 FOS FOXN2 GGT1 GMFB GPAM GPSM1 HCN3 HEATR1 HERC2 HPRT1 HTR5A IL1RAPL2 KANK1 LAMB3 LCAT LCE1A LGALS3BP LMBR1 LRP5 LYRM2 LYSMD1 LZTR1 LZTS2 MAD2L1BP MERTK MIOX MRPS26 MUC19 MYBBP1A NADK2 NBPF15 NOTCH3 NPBWR2 NRG4 OBSCN OGFRL1 OLFM4 OSGIN2 PAPLN PAPOLA PCSK7 PCYOX1L PIP5KL1 PLCB3 PLK1 PLXNA1 POTEF PTGDS QKI RBMXL3 REEP4 RLF RNF214 RREB1 RWDD2A SBF1 SCNN1A SHROOM2 SLC22A12 SLC33A1 SLC35F6 SLC52A3 SLC7A13 SOWAHA SPRED1 SPTBN5 TBCA TBX22 TMEM64 TMEM65 TNS1 TNXB TRAM1 TRIB3 TRIM58 TRMT61B TSKU TXNL4A USE1 VPS18 VTI1B VWA2 WWP1 XIRP2 ZBED2 ZFYVE1 ZNF407 ZNF449
